Paper: PMC5400273
Source: Rummagene, which extracts columns of genes from supplementary tables. Genes are given as human symbols even where the study used another organism, and not in the table's order.

Column: pone.0175960.s002.docx-0-Genes; pone.0175960.s001.docx-0-Patients_ID
Caption: no genes were significantly differently expressed between stages 2–3 and stage 1 (Fig 1A) (**S2 Table**)  Average relative quantification, standard deviation and fold induction for each gene expression in a group of patients relative to the corresponding control group.(DOCX)  Click here for additional data file
Genes (45): IGF2, CCND1, CDH1, KRT19, TWIST1, EPO, VEGFA, VIM, PLAUR, ETS1, PTEN, EDN1, ENG, TPI1, CEBPA, CTSD, TGFB3, BRCA1, NR4A1, SLC2A1, NDRG1, MET, ENO1, ERBB2, EGLN1, AK3, PGK1, CCN2, CA9, MT-CO2, BNIP3L, LEP, LDHA, BNIP3, SNAI1, FOXO3, VHL, TGM2, GPI, MMP2, CXCR4, CITED2, NHERF1, ABCG2, ABCB1
